Paper: PMC11065029
Source: Rummagene, which extracts columns of genes from supplementary tables. Genes are given as human symbols even where the study used another organism, and not in the table's order.

Column: nihpp-2024.04.15.24305733v1.nxml-Table_1-Gene
Genes (36): DIP2A ANKS1B RAD54L2 HIP1 NCOA3 WDR37 TRRAP COP1 KYNU BTAF1 AGFG1 LTBP1 BOD1L1 RREB1 NEK1 GRID2 NF1 SAE1 SIPA1L2 PHC1 CLASP1 WDR35 GMDS TRAK1 WASF1 LIPA TRIP12 PPP5C RICTOR SF3B1 LCLAT1 H4C2 IFI44L IMP3 AMMECR1L UBAC2
